Paper: PMC9196334 (part 2 of 4)
Gene lists read by software from the paper's tables and supplementary files (Rummagene). Names were converted to human gene symbols, whatever the organism studied; row order is not kept.

Column: Table_1.xlsx-Table_S6-Unnamed_2
Caption: data mainly included age, gender, tumor stage, and overall survival time, as shown in **Supplementary Tables S1 and S2**  Click here for additional data file
Genes (1996): AASDHPPT, ABCB10, ABCC3, ABCD3, ABCE1, ABHD17C, ABHD2, ABHD3, ABLIM1, ABLIM2, ACADM, ACADS, ACADSB, ACAP2, ACBD3, ACBD5, ACOT13, ACSL3, ACSL4, ACSM3, ACTR10, ACTR2, ACTR6, ACVR1C, ACY3, ADAM10, ADAM9, ADCY6, ADD3, ADK, AFF1, AFF4, AFG3L2, AFTPH, AGA, AGL, AGO2, AGPS, AHCTF1, AHR, AHSG, AIDA, AIP, AJUBA, AK3, AK6, AK7, AKAP5, AKAP7, AKAP9, AKR7A2, ALCAM, ALDH3B1, ALDH5A1, ALDH6A1, ALDH7A1, ALG6, ALKBH3, ALMS1, ALS2CL, AMD1, AMELX, AMZ2, ANKMY2, ANKRD12, ANKRD13C, ANKRD22, ANKRD26, ANKRD36B, ANKRD37, ANP32E, ANXA3, AP1AR, AP1S3, AP2B1, AP3M2, AP3S1, APAF1, APC, API5, APIP, APOA1, APPL1, APPL2, ARB2A, ARF4, ARFGAP3, ARFIP1, ARG2, ARHGAP12, ARHGAP18, ARHGAP21, ARHGAP26, ARHGAP32, ARHGAP42, ARHGAP5, ARHGEF28, ARHGEF38, ARID1A, ARID4A, ARID4B, ARL13B, ARL15, ARL4A, ARL5B, ARL6IP1, ARL6IP6, ARPC3, ARPP19, ARRDC3, ART3, ASAP2, ASB12, ASF1A, ASH1L, ASMTL, ASNS, ASPH, ASXL2, ATAD1, ATAD5, ATF1, ATF7IP2, ATG12, ATG4C, ATL2, ATL3, ATM, ATOSA, ATP11B, ATP13A3, ATP1B1, ATP2B1, ATP6V1A, ATP6V1G1, ATP8A1, ATP8B1, AVPI1, B3GALT2, B3GNT2, B3GNT5, B4GALT6, BACH1, BAG4, BAIAP3, BAZ1A, BAZ2B, BBS10, BBS12, BBX, BCAP29, BCKDHB, BCL10, BCL11B, BCLAF1, BCOR, BCORL1, BDH2, BDP1, BET1, BEX5, BIRC2, BIRC6, BKGD, BLOC1S2, BLOC1S6, BLTP1, BLTP3B, BLZF1, BMAL2, BMPR2, BOD1L1, BPTF, BRD10, BRD7, BRIX1, BROX, BTAF1, BTBD1, BTC, BTF3L4, BTG3, BUD31, BZW1, BZW2, C11orf71, C12orf75, C15orf62, C17orf100, C1D, C1GALT1, C1QL1, C1orf116, C21orf91, C2CD4B, C2CD5, C2orf15, C2orf69, C3orf38, C4orf33, C4orf46, C5, C5orf15, C5orf22, C5orf24, C6orf141, C6orf62, C8G, C9orf152, C9orf72, CAAP1, CABLES1, CABP4, CACFD1, CACHD1, CADPS2, CAMK2D, CAMSAP2, CANX, CAPN7, CAPRIN2, CAPZA2, CASD1, CASP3, CASP6, CASP8AP2, CAST, CAT, CBFB, CBLB, CBR4, CBX1, CBX3, CBX5, CCAR1, CCDC110, CCDC112, CCDC126, CCDC149, CCDC152, CCDC18, CCDC186, CCDC34, CCDC43, CCDC59, CCDC68, CCDC82, CCDC88C, CCDC91, CCL25, CCNC, CCND1, CCNG1, CCNG2, CCNP, CCNYL1, CCP110, CCPG1, CCSAP, CCSER2, CCT8, CD164, CD2AP, CD44, CD46, CD47, CD58, CDA, CDC14B, CDC26, CDC27, CDC37L1, CDC42, CDC42BPA, CDC42EP5, CDC42SE2, CDC50A, CDC73, CDK12, CDK17, CDK6, CDK7, CDKN1B, CDKN2AIP, CDS1, CEBPZ, CEBPZOS, CELF2, CELSR2, CEMIP, CENPQ, CEP120, CEP152, CEP162, CEP192, CEP20, CEP290, CEP350, CEP57, CEP70, CEP76, CEP83, CERS6, CES4A, CETN3, CFAP68, CGGBP1, CGN, CHADL, CHCHD10, CHD1, CHD2, CHD7, CHD9, CHIC1, CHML, CHMP2B, CHMP5, CHORDC1, CHP1, CHPT1, CHUK, CHURC1, CIB1, CILK1, CIRSR, CITED4, CKLF, CLCN3, CLCN4, CLDN12, CLDN14, CLDN3, CLDN4, CLIC3, CLIC5, CLIP1, CLMN, CLOCK, CLTB, CMAS, CMPK1, CMSS1, CMTM4, CMTM6, CMTR2, CNFN, CNIH1, CNOT6L, CNTN3, CNTRL, COBL, COCH, COIL, COMMD10, COMMD2, COMMD8, COMT, COPG2, COPS2, COX6B2, CPD, CPEB2, CPEB4, CPSF2, CRAT, CREBL2, CREBRF, CREBZF, CREG1, CRIM1, CRIPT, CROT, CRY1, CRYZ, CSNK1G3, CST3, CSTB, CSTF3, CTBS, CTDSPL2, CTH, CTNNB1, CTR9, CTTNBP2NL, CUL5, CWC15, CWC22, CWC27, CWF19L2, CXADR, CYB5R4, CYCS, CYP2D6, CYP4V2, CYSRT1, DAAM1, DARS1, DBI, DCAF16, DCK, DCP2, DCUN1D1, DCUN1D5, DDAH1, DDHD2, DDIT3, DDX18, DDX21, DDX3X, DECR2, DEK, DENND1C, DENND4A, DENND4C, DENR, DERA, DHRS1, DHRS3, DHX40, DICER1, DIPK1A, DIPK2A, DLAT, DLG1, DLL3, DMKN, DMXL1, DNAAF2, DNAJB14, DNAJB9, DNAJC10, DNAJC2, DNAJC22, DNASE1L2, DNTTIP2, DPP8, DPY19L1, DPY19L3, DRD4, DSC2, DSC3, DSG2, DSP, DTD2, DTWD2, DUOXA1, DUSP23, DUSP6, DUSP9, DYNC1LI2, DYNC2LI1, DZIP3, ECH1, ECHDC1, ECI2, EDEM3, EEA1, EEF1E1, EEIG2, EGFR, EHBP1, EHF, EHHADH, EIF2A, EIF2AK2, EIF2S1, EIF3A, EIF3C, EIF3J, EIF4E, EIF4G3, EIF5, EIF5A2, EIF5B, ELK4, ELMOD2, ELOVL7, EML4, ENAH, ENC1, ENPP1, ENPP4, ENPP5, ENTPD7, EP300, EPB41, EPB41L2, EPS15, EPS8, ERAP1, ERAP2, ERGIC2, ERLIN2, ERMP1, ESCO1, ESYT2, ETAA1, ETFDH, ETHE1, ETNK1, EXO5, EXOC5, EXPH5, EXTL2, EZR, F2, F2RL1, FAABTP, FAIM, FAM110C, FAM117B, FAM135A, FAM13A, FAM149A, FAM174A, FAM178B, FAM221A, FAM24B, FAM3A, FAM3C, FAM50A, FAM76B, FAM8A1, FANCF, FAR1, FAR2, FASTKD1, FASTKD3, FAT1, FBP1, FBXL4, FBXO28, FBXO34, FCHO2, FEM1B, FEM1C, FERRY3, FGD4, FGD6, FGFBP1, FGFR1OP2, FGFRL1, FIS1, FKBP3, FKTN, FLRT3, FMN1, FMNL2, FMO5, FNBP1L, FNDC3B, FNIP1, FNIP2, FOXN2, FOXP1, FPGT, FRA10AC1, FRK, FRMD4B, FRMD5, FRRS1, FRYL, FSD1L, FTCDNL1, FUCA1, FUOM, FYTTD1, G2E3, G3BP2, GABARAP, GABPA, GABRA2, GABRB2, GADD45G, GAL3ST1, GALNT1, GALNT3, GALNT7, GALNT9, GAS2L3, GAS6, GBE1, GBP3, GCC2, GCFC2, GCH1, GCLM, GCNT1, GCSAM, GDA, GDAP1, GDPD1, GEMIN2, GEN1, GFM2, GFPT1, GGCT, GINM1, GIPC1, GIPC2, GIPR, GJB3, GJC2, GK5, GKAP1, GLCCI1, GLCE, GLMN, GLO1, GLS, GMFB, GNA13, GNAQ, GNG10, GNG12, GNG13, GNL3, GNPDA2, GOLGA4, GOLGA5, GOLGB1, GOLIM4, GOLM2, GOLPH3L, GOLT1B, GOPC, GORAB, GPAM, GPD1L, GPD2, GPR3, GPR63, GPRC5A, GPRIN2, GPRIN3, GRAMD1C, GRAMD4, GRHL1, GRIN2D, GRIP1, GRPEL2, GSTA4, GSTP1, GTF2A1, GTF2H3, GTF2H4, GTF2I, GTF3C6, GTPBP6, GUF1, GXYLT1, H1-0, H1-2, H2AC17, H2AC25, H2AC6, H2AC8, H2BC11, H2BC12, H2BC21, H2BC5, H3-3A, H3C6, H4C8, H4C9, HAAO, HAGHL, HAT1, HAUS1, HAUS3, HAUS6, HBE1, HBZ, HEATR1, HEATR3, HEATR5A, HECTD1, HELZ, HERC2, HES4, HHAT, HIBCH, HIC2, HIGD1A, HINT3, HIPK1, HIPK2, HIPK3, HLTF, HMGA2, HMGCR, HMGCS1, HMGN3, HMGN5, HNMT, HNRNPA3, HOMER1, HOOK1, HOXB3, HP1BP3, HPGD, HRCT1, HS2ST1, HS6ST2, HSBP1L1, HSD11B1L, HSD17B10, HSD17B11, HSD17B12, HSDL2, HSP90AA1, HSP90B1, HSPA13, HSPD1, HSPE1, HUWE1, HYCC2, HYLS1, HYOU1, IBTK, ICE1, ID2, IDH3G, IDI1, IDNK, IDUA, IER3IP1, IFFO2, IFI27L1, IFITM1, IFITM2, IFITM3, IFNGR1, IFRD1, IFT25, IFT70A, IFT74, IFTAP, IGF2BP2, IGF2BP3, IGF2R, IGSF3, IKZF5, IL13RA1, IL17C, IL18, IL33, IL6ST, IL7, IMPACT, INPP4B, INSIG1, INSIG2, INSR, INTS2, IPMK, IPO7, IQGAP1, IRAK1BP1, IREB2, ISM2, ITGA2, ITGA6, ITGB3BP, ITGB8, ITPR2, IVNS1ABP, JAK1, JMJD1C, JMY, JRKL, JSRP1, KAT6A, KATNBL1, KBTBD8, KCNE3, KCNJ2, KCNK15, KCTD3, KCTD6, KDELR3, KDM1B, KDM5B, KDM6A, KDM7A, KDSR, KGD4, KIAA0232, KIAA1143, KIAA1217, KIAA1586, KIAA1671, KIDINS220, KIF13A, KIF1B, KIF21A, KIF2A, KIF3A, KIF5B, KIFAP3, KISS1, KITLG, KLF3, KLHL23, KLHL24, KLHL28, KLHL35, KLHL7, KLHL8, KLK14, KLK4, KMT2A, KMT2C, KMT2D, KMT2E, KPNA5, KRAS, KRCC1, KREMEN2, KRIT1, KRR1, KRT83, KTN1, L3MBTL3, L3MBTL4, LAGE3, LAMA3, LAMTOR4, LANCL1, LARP1B, LARP4, LARP7, LCOR, LCORL, LDAF1, LDHC, LDLR, LEMD3, LEO1, LGALS3, LGALSL, LGR4, LGR5, LGR6, LHPP, LIAS, LIMA1, LIN7A, LIN7C, LIPG, LMAN1, LMBRD1, LMBRD2, LMF1, LMTK1, LNPEP, LNX1, LONRF3, LPCAT3, LPGAT1, LPIN1, LPIN2, LRBA, LRIF1, LRIG3, LRP6, LRPPRC, LRRC10B, LRRC34, LRRC40, LRRC58, LRRC75B, LRRC8B, LRRFIP1, LSM1, LSM12, LSM5, LTB4R, LTB4R2, LTN1, LTV1, LURAP1L, LYPD6, LYPLAL1, LYRM7, LYSET, LYSMD3, LZIC, LZTFL1, MACIR, MAGI3, MALT1, MAN1A1, MAN1A2, MAN2A1, MANBA, MANEA, MAOA, MAP2K6, MAP3K1, MAP3K10, MAP3K2, MAP3K5, MAP4K3, MAP4K5, MAP7, MAPK3, MAPK6, MAPRE3, MARCKS, MATCAP2, MBD4, MBIP, MBNL1, MBNL3, MBOAT2, MBTD1, MC1R, MCFD2, MCOLN3, MCTP2, MDN1, ME2, MECOM, MED1, MED13, MED13L, MED6, MEGF9, MESP1, MET, METRN, METRNL, METTL18, MFAP3, MFSD6, MGA, MGAT4A, MGAT5, MGST1, MGST2, MIA3, MIB1, MICAL3, MIER1, MIER3, MIMS1, MINPP1, MIS18BP1, MISO1, MIX23, MKLN1, MLLT3, MLXIP, MMADHC, MMD, MMEL1, MNAT1, MNMIP1, MNS1, MOB1A, MOB1B, MOB4, MORC3, MORF4L1, MORN2, MOSPD3, MPC2, MPHOSPH10, MPHOSPH6, MPHOSPH9, MPP7, MPZL2, MRPL1, MRPL19, MRPL33, MRPL42, MRPL45, MRPL47, MRPL50, MRPS10, MRPS33, MRPS35, MRPS6, MS4A15, MSANTD4, MSH2, MSH3, MSH6, MSI2, MSLN, MSMO1, MST1, MT3, MTAP, MTPN, MTRES1, MTSS1, MTX3, MXI1, MYCBP2, MYCL, MYEF2, MYO1B, MYO1E, MYO5B, MYO5C, MYO6, MYSM1, MZF1, N4BP2, NAA10, NAA15, NAA25, NAA50, NAB1, NABP1, NACA2, NADK2, NAGS, NAMPT, NANOS3, NAP1L1, NAPEPLD, NAPG, NARS2, NAV2, NBPF3, NCBP2, NCEH1, NCKAP5, NCOA2, NCOA7, NCOR1, NDNF, NDUFA5, NDUFAF2, NDUFAF4, NDUFB5, NDUFV2, NEDD1, NEDD4L, NEK1, NEK11, NEK7, NEMF, NEO1, NET1, NETO2, NEU4, NEURL3, NFAT5, NFIA, NFIB, NFU1, NHLRC2, NHS, NIFK, NIPA1, NIPA2, NIPBL, NIPSNAP3A, NLN, NLRP6, NMD3, NME4, NME7, NNT, NOC3L, NOL11, NOL8, NOMO3, NOP58, NOSTRIN, NPAT, NPM1, NPNT, NQO1, NR1D2, NRAS, NRIP1, NRTN, NSA2, NSL1, NSRP1, NT5C3A, NT5DC1, NT5DC3, NT5E, NUCB2, NUCKS1, NUDT12, NUDT19, NUDT21, NUDT4, NUFIP2, NUMA1, NUP153, NUP155, NUP35, NUP50, NUP54, NUS1, OAT, OCIAD1, OCLN, ODF2L, OLA1, OMA1, ONECUT2, OPA1, OSBPL3, OSBPL8, OSTC, OTUD1, OTUD3, OTUD4, OXCT1, OXER1, P2RY1, P2RY2, P4HA1, PABPC3, PABPN1, PAICS, PAIP1, PAIP2B, PAK1IP1, PALS1, PANK3, PAPOLA, PAQR6, PARP11, PAWR, PAXBP1, PBRM1, PBX2, PBX4, PCDH1, PCGF5, PCGF6, PCLO, PCNP, PCSK4, PCSK6, PCYOX1, PCYOX1L, PDCD10, PDCD4, PDE3B, PDE4D, PDE7A, PDIK1L, PDK1, PDLIM5, PDPR, PDS5A, PDZD8, PECR, PELI1, PET100, PEX1, PEX11G, PEX12, PEX3, PF4, PFKFB2, PGAP1, PGGT1B, PGLYRP3, PGM2, PGM3, PHACTR2, PHF10, PHF14, PHF3, PHIP, PHOSPHO2, PHPT1, PHTF2, PI3, PICALM, PIGK, PIGN, PIGW, PIK3C2A, PIK3C2B, PIK3CA, PIK3CB, PIK3R1, PIK3R3, PIKFYVE, PIP5K1B, PJA2, PKDCC, PKN2, PLA2G6, PLCD1, PLCH1, PLD1, PLEKHA2, PLEKHA7, PLEKHH1, PLGRKT, PLS1, PLSCR1, PLXNA2, PMEL, PNMT, PNN, PNPLA2, PNPLA7, PNPLA8, PNPT1, PNRC2, POC1B, POGLUT3, POLI, POLK, POLQ, POLR1F, POLR3G, POM121, PON2, POT1, PPARGC1A, PPAT, PPDPF, PPID, PPIG, PPIL3, PPIL4, PPIP5K2, PPM1H, PPM1L, PPP1CB, PPP1R12A, PPP1R13L, PPP1R15B, PPP1R2, PPP1R36, PPP1R9A, PPP2R3C, PPP2R5E, PPP3CA, PPP3R1, PPP4R2, PPTC7, PQBP1, PRELID2, PREPL, PRIMPOL, PRKAA1, PRKAB2, PRKACB, PRKAR1A, PRKCA, PRKCI, PRKD3, PRKDC, PRKX, PRMT3, PRMT6, PROM1, PROX1, PRP4K, PRPF18, PRPF38B, PRPF39, PRPF40A, PRR11, PRRC2B, PRRC2C, PRRG1, PRRG4, PRSS16, PRSS33, PSENEN, PSIP1, PSMA2, PSMC6, PSPH, PSTPIP2, PTAR1, PTBP3, PTEN, PTER, PTGER1, PTGES3, PTGR1, PTGR2, PTP4A1, PTPN11, PTPN12, PTPRG, PTPRJ, PURB, PUS7, PUS7L, PYCARD, PYROXD1, QNG1, QSER1, QTRT1, RAB11FIP1, RAB11FIP2, RAB12, RAB33B, RAB5A, RAB6A, RABAC1, RABEP1, RABGAP1L, RABGGTB, RAD50, RALBP1, RALGPS2, RANBP2, RANBP6, RAP1A, RAP1GAP2, RAPGEF2, RASA1, RASA2, RASAL2, RASEF, RASGEF1B, RASSF3, RASSF6, RAVER2, RBAK, RBBP6, RBBP8, RBM11, RBM12B, RBM25, RBM27, RBM7, RBMXL1, RCN1, RCN2, RDH11, REEP3, RESF1, REST, REV3L, RFC1, RFK, RFX7, RGMB, RGS11, RHBDL1, RHOBTB3, RHOD, RHOU, RHPN2, RICTOR, RILP, RIMOC1, RIOK1, RIOK2, RIOK3, RLIG1, RNASEL, RND3, RNF103, RNF11, RNF13, RNF138, RNF145, RNF169, RNF19A, RNGTT, RO60, ROCK1, ROMO1, RPA3, RPAP3, RPE, RPF1, RPF2, RPL18, RPL22, RPL24, RPL27A, RPL39, RPL6, RPL9, RPLP1, RPLP2, RPP40, RPRD1A, RPS10, RPS11, RPS14, RPS15, RPS16, RPS21, RPS23, RPS24, RPS25, RPS27, RPS28, RPS29, RPS5, RPS6KB1, RPS6KC1, RPS7, RRAS2, RRN3, RRP15, RSBN1, RSF1, RSL1D1, RSL24D1, RSRC1, RTKN2, RTN4R, RWDD2B, RWDD3, RWDD4, S100A10, S100A11, S100A6, SACK1B, SAMD13, SAMD8, SAT1, SATB1, SAV1, SC5D, SCAF11, SCAMP1, SCAND3, SCARB2, SCCPDH, SCD, SCFD1, SCOC, SCP2, SCRN2, SCRN3, SCYL2, SDAD1, SDCBP, SDE2, SDHD, SEC11C, SEC22B, SEC23A, SEC24A, SEC62, SEC63, SECISBP2L, SEH1L, SEL1L, SENP6, SENP7, SEPSECS, SERINC2, SERINC5, SESN3, SESTD1, SET, SETD7, SETD9, SFMBT1, SFR1, SGMS1, SGMS2, SGPP1, SH2B2, SH3BGRL2, SH3BP4, SH3D19, SH3KBP1, SH3RF1, SHOC2, SIRT1, SKAP2, SKIC3, SKIL, SKP2, SLC11A2, SLC12A2, SLC16A1, SLC16A10, SLC16A14, SLC16A9, SLC17A5, SLC18B1, SLC22A15, SLC25A13, SLC25A24, SLC25A30, SLC25A36, SLC25A40, SLC25A46, SLC25A6, SLC26A6, SLC27A5, SLC29A4, SLC2A13, SLC30A1, SLC30A7, SLC30A9, SLC35A3, SLC35A5, SLC35D1, SLC35F5, SLC36A4, SLC38A1, SLC38A11, SLC38A2, SLC38A5, SLC39A10, SLC39A8, SLC41A2, SLC44A3, SLC4A7, SLC52A1, SLC5A3, SLC6A19, SLC7A11, SLC9D1, SLCO5A1, SLK, SLMAP, SLU7, SMAD4, SMAD5, SMARCA2, SMARCA5, SMARCAD1, SMARCE1, SMC3, SMC5, SMC6, SMCHD1, SMIM1, SMIM14, SMIM15, SMNDC1, SMURF2, SNAP23, SNAPC1, SNRNP200, SNRNP27, SNRNP48, SNX13, SNX25, SNX4, SNX6, SNX7, SOCS4, SOCS6, SOD3, SON, SORT1, SOS1, SOS2, SOX4, SOX9, SP3, SP4, SPA17, SPACA4, SPAG16, SPAST, SPATA20, SPCS3, SPEN, SPMIP4, SPMIP6, SPOPL, SPPL2A, SPRED1, SPTBN1, SPTLC2, SPTLC3, SPTY2D1, SRBD1, SRFBP1, SRP19, SRP72, SRP9, SRPK1, SRPK3, SRRM1, SRRM2, SS18, SSB, SSR1, SSR3, SSR4, SSTR5, SSX2IP, ST13, ST6GALNAC4, STAG1, STAMBPL1, STARD4, STEAP1, STEAP2, STIM2, STK17A, STK31, STK38L, STK39, STMN1, STOX1, STRADB, STRN, STRN3, STS, STT3B, STX12, STX19, STX1A, STX3, STXBP3, STXBP5, STXBP6, STYX, SUB1, SUCLG2, SUCO, SUMO1, SUPT16H, SUPT4H1, SUZ12, SVIP, SYCE1L, SYCP2, SYF2, SYNCRIP, SYNE2, SYPL1, SYT1, SYT8, SYTL2, SYTL4, TAF13, TAF15, TAF1A, TAF1B, TAF1D, TAF4B, TAF7, TAOK1, TASOR, TASOR2, TAX1BP1, TBC1D14, TBC1D23, TBCA, TBK1, TBL1XR1, TBX10, TCEAL8, TCF12, TCF20, TDP2, TEAD1, TEP1, TET3, TEX101, TFAM, TFB2M, TFEB, TGFA, TGM3, THAP5, THEM4, THNSL1, THOC1, THOC7, THUMPD1, TIGD2, TIMM21, TIPARP, TJP1, TLCD4, TLK1, TLR3, TM2D2, TM9SF3, TMA16, TMA7, TMBIM4, TMCO1, TMED2, TMED5, TMED6, TMED8, TMEM106B, TMEM120A, TMEM123, TMEM126B, TMEM135, TMEM144, TMEM14A, TMEM154, TMEM167A, TMEM167B, TMEM168, TMEM17, TMEM175, TMEM178B, TMEM187, TMEM237, TMEM245, TMEM254, TMEM260, TMEM263, TMEM33, TMEM50B, TMEM64, TMEM87A, TMEM87B, TMEM9, TMF1, TMOD3, TMPO, TMTC2, TMTC3, TMX1, TMX3, TNFRSF21, TNFRSF25, TNFSF15, TNIK, TNKS2, TNPO1, TOB1, TOM1L1, TOP2B, TOP6BL, TOPBP1, TOPORS, TOR1AIP1, TP53BP1, TPK1, TPMT, TPR, TPRKB, TRAPPC6B, TRAPPC8, TRIM2, TRIM33, TRIM36, TRIM37, TRIM56, TRIM59, TRIP11, TRIP6, TRIQK, TRIT1, TRMT10A, TRMT10C, TRMT11, TRMT13, TRMT1L, TRNT1, TRPM7, TRRAP, TRUB1, TSEN15, TSLIG3B, TSNAX, TSPAN12, TSPAN5, TSPAN8, TTBK1, TTC13, TTC33, TTC39B, TUBD1, TUG1, TVP23B, TWF1, TXNDC16, TXNDC9, TYW3, U2SURP, UACA, UAP1, UBA2, UBA6, UBE2B, UBE2D1, UBE2Q2, UBE3A, UBE4A, UBLCP1, UBR1, UBR3, UBR5, UBXN11, UBXN4, UBXN7, UCHL5, UCN3, UFL1, UGDH, UGP2, UHMK1, UPF2, UPK2, UPK3A, USO1, USP14, USP16, USP25, USP33, USP34, USP38, USP47, USP53, USP54, USP8, UTP18, UTP20, UTRN, UTS2R, VAMP4, VCPKMT, VEGFA, VPS13A, VPS13B, VPS13C, VPS26A, VPS35, VPS4B, VPS54, VRK2, WASL, WDFY1, WDR13, WDR3, WDR36, WDR44, WDR72, WDR89, WEE1, WNK1, WNT4, WNT6, WSB1, XPO1, XPOT, XRCC2, XRCC4, XRN1, YAP1, YEATS4, YES1, YIPF4, YIPF5, YLPM1, YOD1, YTHDC2, ZBED3, ZBED6, ZBED8, ZBTB10, ZBTB21, ZBTB41, ZBTB44, ZBTB6, ZC3H12C, ZC3H15, ZC3HAV1L, ZCCHC10, ZCCHC14, ZCCHC7, ZCRB1, ZDHHC21, ZFHX3, ZFP30, ZFP36L2, ZFP62, ZFP69B, ZFP91, ZFPM1, ZFYVE16, ZKSCAN8, ZMPSTE24, ZMYM1, ZMYM4, ZMYND12, ZNF106, ZNF107, ZNF112, ZNF124, ZNF138, ZNF14, ZNF146, ZNF148, ZNF160, ZNF184, ZNF189, ZNF195, ZNF22, ZNF227, ZNF239, ZNF24, ZNF253, ZNF254, ZNF260, ZNF267, ZNF277, ZNF28, ZNF292, ZNF302, ZNF311, ZNF318, ZNF32, ZNF320, ZNF326, ZNF33A, ZNF33B, ZNF345, ZNF350, ZNF354A, ZNF391, ZNF404, ZNF420, ZNF426, ZNF430, ZNF432, ZNF460, ZNF461, ZNF468, ZNF480, ZNF486, ZNF502, ZNF506, ZNF518A, ZNF529, ZNF543, ZNF544, ZNF548, ZNF550, ZNF551, ZNF559, ZNF566, ZNF57, ZNF577, ZNF579, ZNF585B, ZNF586, ZNF595, ZNF605, ZNF609, ZNF614, ZNF615, ZNF638, ZNF644, ZNF649, ZNF654, ZNF655, ZNF664, ZNF669, ZNF670, ZNF675, ZNF680, ZNF682, ZNF697, ZNF700, ZNF704, ZNF708, ZNF711, ZNF717, ZNF718, ZNF721, ZNF738, ZNF770, ZNF776, ZNF800, ZNF808, ZNF84, ZNF844, ZNF85, ZNF850, ZNF875, ZNF91, ZNF92, ZNF93, ZNRF2, ZRANB2, ZSCAN12, ZSCAN16, ZSCAN31, ZYG11B

Column: Table_1.xlsx-Table_S6-Unnamed_3
Caption: data mainly included age, gender, tumor stage, and overall survival time, as shown in **Supplementary Tables S1 and S2**  Click here for additional data file
Genes (808): ABI3, ACAP1, ACP5, ACRBP, ADA, ADAM28, ADAM8, ADAMDEC1, ADAP2, ADCY7, ADM, AFAP1L2, AGAP2, AIF1, AIM2, ALOX15B, ALOX5, ALOX5AP, ANXA2R, AOC1, APBB1IP, APOBEC3C, APOBEC3D, APOBEC3F, APOBEC3G, APOC1, APOE, APOL1, APOL2, APOL3, APOL4, AQP5, AQP9, ARHGAP25, ARHGAP30, ARHGAP4, ARHGAP9, ARHGDIB, ARHGEF6, ARRB2, ARSA, ASCL5, ATF5, ATP10D, ATP1A1, ATP6V0D2, B2M, B3GNT3, B4GALNT3, BANK1, BATF, BATF2, BATF3, BCL2, BCL2A1, BIN2, BIRC3, BLACAT1, BLK, BLVRA, BTBD16, BTK, BTN3A1, BTN3A2, BTN3A3, C16orf54, C1QA, C1QB, C1QC, C1orf162, C2, C2CD4C, C3AR1, C5AR1, CADPS, CALCA, CASP4, CBY2, CCL13, CCL17, CCL18, CCL19, CCL22, CCL23, CCL4, CCL5, CCL7, CCL8, CCR1, CCR2, CCR4, CCR5, CCR7, CCR8, CD14, CD163, CD163L1, CD180, CD19, CD1B, CD1D, CD1E, CD2, CD209, CD22, CD244, CD247, CD27, CD274, CD28, CD300A, CD300C, CD300LF, CD37, CD38, CD3D, CD3E, CD3G, CD4, CD40, CD40LG, CD48, CD5, CD52, CD53, CD6, CD69, CD7, CD72, CD74, CD79A, CD79B, CD83, CD84, CD86, CD8A, CD8B, CD96, CDHR2, CDKN2C, CEACAM19, CEACAM21, CEBPD, CFD, CGREF1, CHI3L1, CHI3L2, CHIT1, CHST11, CHST2, CIITA, CIMAP1B, CIMIP2C, CITED2, CLC, CLCA2, CLEC10A, CLEC12A, CLEC2B, CLEC2D, CLEC4A, CLEC4E, CLEC7A, CLGN, CLIC2, CLMB, CMKLR1, CMTM2, CNDP2, CORO1A, COTL1, CP, CPA6, CPM, CPNE5, CPVL, CR2, CRB2, CRTAM, CSF1, CSF1R, CSF2RA, CSF2RB, CSF3R, CST7, CSTA, CTLA4, CTSB, CTSC, CTSD, CTSL, CTSS, CTSW, CX3CL1, CXCL10, CXCL11, CXCL13, CXCL16, CXCL8, CXCL9, CXCR1, CXCR2, CXCR3, CXCR4, CXCR6, CXorf65, CYB5D2, CYBB, CYLD, CYP27B1, CYP4F11, CYRIA, CYTH4, CYTIP, DAPP1, DBH, DEF6, DERL3, DGKA, DHRSX, DMBX1, DOC2B, DOCK10, DOCK2, DOCK8, DOK2, DOK3, DPEP2, DPYD, DRAM1, EBI3, EFNB1, EHD1, EIF4E3, EMILIN2, ENPP2, ENTREP2, EOMES, EPB41L3, EPOR, ETV7, EVI2A, EVI2B, EVL, FABP6, FAIM2, FAM20A, FAS, FASLG, FBXL16, FCAR, FCER1G, FCER2, FCGR1A, FCGR2A, FCGR2B, FCGR2C, FCGR3B, FCN1, FCRL5, FCRLA, FDCSP, FECH, FERMT3, FFAR2, FGD2, FGD3, FGL2, FGR, FHIT, FKBP11, FLI1, FLVCR2, FMNL1, FMO1, FOLR1, FOLR2, FOXA2, FOXP3, FPR1, FPR2, FPR3, FRMD3, G0S2, GAPT, GARIN5A, GATA3, GBP1, GBP2, GBP4, GBP5, GGTA1, GIMAP1, GIMAP2, GIMAP4, GIMAP6, GIMAP7, GIMAP8, GLIPR2, GMFG, GNA15, GNG2, GNLY, GPC3, GPNMB, GPR132, GPR137B, GPR171, GPR174, GPR18, GPR183, GPR25, GPR34, GPR39, GPR65, GPR84, GPSM3, GSTO1, GTSF1, GZMA, GZMB, GZMH, GZMK, GZMM, HAPLN1, HAPLN3, HAVCR2, HBB, HCAR3, HCK, HCLS1, HCN1, HCN2, HCST, HES1, HK3, HKDC1, HLA-DMA, HLA-DMB, HLA-DOA, HLA-DOB, HLA-DPA1, HLA-DPB1, HLA-DQA1, HLA-DQB1, HLA-DQB2, HLA-DRA, HMOX1, HOXC8, HOXD1, HS3ST1, HS3ST2, HS3ST3B1, HSD11B1, HVCN1, ICAM1, ICAM3, ICOS, IDO1, IFI16, IFITM10, IFNG, IGLL1, IGLL5, IGSF6, IKZF1, IKZF3, IL10RA, IL12RB1, IL15, IL15RA, IL16, IL18BP, IL18R1, IL1B, IL1RN, IL21R, IL23A, IL27RA, IL2RA, IL2RB, IL32, IL4I1, IL6R, IL7R, IRAG2, IRF1, IRF4, IRF8, ISG20, ITGA4, ITGAL, ITGAM, ITGAX, ITGB2, ITGB7, ITK, ITM2A, ITPRIPL1, JADE2, JAK2, JAK3, KCNN4, KIR2DL4, KISS1R, KLC3, KLHDC7B, KLHL11, KLHL6, KLRB1, KRT75, KRTAP4-1, KYNU, LAG3, LAIR1, LAIR2, LAMP3, LAP3, LAPTM5, LAT2, LAX1, LCK, LCP1, LCP2, LGMN, LHFPL2, LILRA5, LILRA6, LILRB1, LILRB2, LILRB3, LILRB4, LILRB5, LIMD2, LIN7B, LIPA, LLGL1, LMF2, LMO4, LPCAT1, LPXN, LRP10, LRRC25, LRRC36, LSP1, LST1, LTB, LTF, LY6E, LY86, LY96, LYL1, LYN, LYPD5, MAFB, MAL, MAN2B1, MAP3K8, MAP4K1, MAPK12, MATK, MDK, MEI1, MFNG, MFSD1, MGAT2, MIA, MICB, MILR1, MLXIPL, MMP12, MMP25, MMP9, MNDA, MPEG1, MPP3, MRC1, MS4A1, MS4A4A, MS4A6A, MS4A7, MSR1, MT1E, MT1F, MT1G, MT1H, MT1M, MT1X, MT2A, MXD1, MYH7B, MYO1F, MYO1G, MYO7A, MZB1, NCF1, NCF2, NCF4, NCKAP1L, NCOR2, NELL2, NFAM1, NFATC1, NFKBIA, NKG7, NKX3-1, NLRC3, NLRC5, NLRP3, NPL, NR1H3, NRGN, NRROS, OSCAR, OSM, OSR2, OTX1, P2RX1, P2RX5, P2RX7, P2RY10, P2RY13, P2RY6, P2RY8, PAOX, PARP3, PARVG, PAX5, PDCD1, PDCD1LG2, PDE4B, PDE9A, PFKFB4, PGAP3, PIK3AP1, PIK3CD, PIK3CG, PIK3R5, PILRA, PIM2, PIP4K2A, PITPNC1, PKM, PLA2G2A, PLA2G2D, PLA2G7, PLAAT4, PLCB2, PLCG2, PLCL2, PLD3, PLEK, PLEKHA6, PLEKHF1, PLEKHO1, PLEKHO2, PLXNC1, PNOC, POMK, POU2F2, PPM1K, PPM1M, PPP1R16B, PPP2R2C, PPP3CC, PRAM1, PRDM1, PRDM16, PRDM8, PREX1, PRF1, PRKAR2B, PRKCB, PRKCG, PRKCH, PRKCQ, PROK2, PRSS21, PSAP, PSAPL1, PSMB8, PSMB9, PSORS1C1, PSTPIP1, PTAFR, PTGDR, PTGDS, PTK6, PTPN22, PTPN7, PTPRC, PTPRR, RAB27A, RAB37, RAB39A, RAB42, RAB8B, RAC2, RAPGEFL1, RARRES1, RASAL3, RASGRP1, RASGRP2, RASGRP3, RASSF2, RASSF4, RASSF5, RBBP8NL, RCSD1, RELL1, RELT, RENBP, RGS1, RGS10, RGS18, RGS19, RHEBL1, RHOF, RHOH, RILPL2, RNASE1, RNASE2, RNASE6, RND1, RNF144B, ROBO3, RUNX3, S100A12, S100A8, S100A9, S100B, S1PR2, S1PR4, SACK1A, SAMHD1, SAMSN1, SASH3, SCARA5, SCARF1, SCIMP, SCPEP1, SDS, SEC14L1, SECTM1, SELL, SELPLG, SEMA4A, SERPINB7, SERPINB8, SERPINB9, SERTAD1, SFMBT2, SGK1, SGTB, SH2B3, SH2D1A, SH2D2A, SHH, SIGLEC1, SIGLEC10, SIGLEC7, SIGLEC9, SIRPB2, SIRPG, SIT1, SLA, SLA2, SLAMF1, SLAMF6, SLAMF7, SLAMF8, SLC15A3, SLC16A5, SLC1A3, SLC2A5, SLC2A6, SLC31A2, SLC37A2, SLC7A7, SLC9A7, SLC9A9, SLCO2B1, SLFN5, SNAI3, SNX10, SNX20, SOCS1, SOCS3, SOD2, SPI1, SPIB, SPN, SPOCK2, SRGN, ST3GAL5, ST8SIA4, STAB1, STAC3, STAP1, STAT1, STAT2, STAT4, STAT5A, STING1, STK17B, STX11, SUCNR1, SULT2B1, SYNGR3, TAGAP, TAP1, TAP2, TAPBPL, TASL, TBC1D10C, TCIRG1, TCL1A, TCN2, TDO2, TFAP2E, TFEC, TGM2, THEMIS, THEMIS2, TIAM1, TIGIT, TIMD4, TIPE2, TLR1, TLR2, TLR7, TLR8, TM4SF5, TM6SF1, TMC8, TMEM106A, TMEM140, TMEM184A, TMEM229B, TMEM86A, TMEM8B, TMIGD2, TMPRSS13, TMPRSS4, TMT1B, TNF, TNFAIP2, TNFAIP3, TNFAIP8, TNFRSF13C, TNFRSF14, TNFRSF17, TNFRSF18, TNFRSF1B, TNFRSF4, TNFRSF9, TNFSF13, TNFSF13B, TNFSF8, TNIP3, TOX2, TRAF1, TRAF3IP3, TRANK1, TRAT1, TREM1, TREM2, TRIB2, TRIM22, TRIM69, TRPV2, TRPV6, TYMP, TYROBP, UAP1L1, UBASH3A, UBASH3B, UBE2L6, UCP2, UNC13D, UNC5A, UNC93A, UPP1, USH1C, VAMP5, VAV1, VMO1, VNN2, VPREB3, VSIG4, WARS1, WAS, WDFY4, WDR54, WFDC10B, WIPF1, WNK2, WNT10B, XCL1, ZAP70, ZBED2, ZBP1, ZC3H12D, ZMYND15, ZNF385A, ZNF467, ZNF683, ZNF703

Column: Table_1.xlsx-Table_S6-Unnamed_4
Caption: data mainly included age, gender, tumor stage, and overall survival time, as shown in **Supplementary Tables S1 and S2**  Click here for additional data file
Genes (107): ABCA5, ABCC1, ABCC5, ACCS, ADAT2, AGAP6, AGAP9, ATG16L2, AVIL, BCL9, CCDC14, CCDC146, CCNL1, CCNL2, CDK5RAP3, CENATAC, CEP68, CHD6, CLK1, COBLL1, CSAD, DENND11, DMTF1, DNAH1, DYNLT2, EBLN2, ECHDC2, ERV3-1, FAM193B, FNBP4, FOXO3, GABBR1, GLYR1, GOLGA8A, GSE1, JARID2, KIAA1549, KIF21B, LENG8, LSMEM1, LUC7L3, MATCAP1, MSANTD2, MTCL2, MYLIP, MYO10, NAPB, NEDD4, NKTR, NPIPB15, OFD1, OGT, PABPC1L, PAN2, PARD3B, PNISR, PTPRK, RBM6, RNPC3, ROCK2, SEC31B, SHANK2, SIRAL2, SLC25A27, SLC7A6, SNX30, SORL1, SPAG9, SREK1, SRSF11, STK36, STK38, TAF1C, TARBP1, TAS2R38, TBC1D5, TGOLN2, TIA1, TIGD1, TMEM178A, TRAF5, TRIM52, TSEN2, TTC14, TTLL3, VMP1, WDR35, ZBTB38, ZDHHC23, ZFC3H1, ZKSCAN1, ZMAT1, ZNF117, ZNF266, ZNF274, ZNF337, ZNF514, ZNF587, ZNF594, ZNF608, ZNF701, ZNF75A, ZNF785, ZNF827, ZNF83, ZNF862, ZRSR2

Column: Table_1.xlsx-Table_S6-Unnamed_5
Caption: data mainly included age, gender, tumor stage, and overall survival time, as shown in **Supplementary Tables S1 and S2**  Click here for additional data file
Genes (218): ACTL10, ADAMTS13, ADCK5, ADM2, ADRA2C, AGER, ANKRD13B, ARHGAP33, ARHGAP39, ARHGEF19, ARL2, ARVCF, ASIC1, ASPSCR1, ATAD3C, ATP6V0E2, AXIN1, B4GALNT4, BAIAP2, BCAP31, BMP7, BRAT1, BRICD5, C6orf132, C8orf82, CAD, CAPS, CBX4, CCDC78, CD151, CDK10, CELF5, CEP170B, CHLSN, CHST13, CLCN7, CLDN9, CPSF1, CPT1A, CROCC, CYC1, CYP2S1, D2HGDH, DBNDD1, DGAT1, DHDH, DHX34, DOC2A, DTNB, DYRK1B, E2F1, EEF1D, EFNA2, ENKD1, EPHA1, EPPK1, ERBB2, EVPL, EXOSC4, FBXL6, FBXO44, FOXH1, FOXO6, FOXP4, GBX2, GFUS, GIGYF1, GIT1, GLI4, GOLGA7B, GPAA1, GPC2, GRB7, GRINA, GSDMD, HDAC10, HGH1, HNF1A, HPDL, HS6ST1, HSF1, IGSF9, IQCE, IRAK1, ITPR3, JAG2, JUP, KAT2A, KCTD17, KHK, KIFC2, KLRG2, KMT2B, LMTK3, LRFN2, LRRC14, LRRC56, LRRC61, MAF1, MAFK, MAN2C1, MAP4K2, MAPK15, MAPK8IP2, MAPK8IP3, MGAT4B, MGMT, MICAL1, MROH1, MROH6, MSI1, MVB12A, MYADML2, MYBL2, MYH14, NAPRT, NBEAL2, NCOR2, NDOR1, NOL3, NOTCH1, OPLAH, ORMDL3, PACSIN3, PALM3, PARP10, PC, PCBP4, PCP2, PCSK1N, PEX6, PHLDB3, PLEC, PLEKHG5, PLOD3, PLXNA3, PLXNB1, POR, PPFIA3, PPP1R16A, PRKAR1B, PRRC2A, PRSS22, PTPRF, PUF60, RAB11FIP3, RAB24, RARG, RBM38, RECQL4, REEP6, RGL2, RHBDD2, RHBDF1, RHPN1, RPL8, RRS1, SACK1H, SCAND1, SCAP, SCARB1, SCRIB, SHARPIN, SLC10A3, SLC12A7, SLC12A9, SLC22A31, SLC25A29, SLC26A1, SLC33A2, SLC39A4, SLC3A2, SLC43A1, SLC45A4, SLC4A2, SLC52A2, SLC6A9, SLC7A5, SLC7A8, SMAD6, SPATC1L, SPPL2B, SPSB2, SPTBN2, STARD3, TCAP, TERT, TH, THEM6, TIGD5, TMEM198, TNNC1, TNRC18, TONSL, TOP1MT, TPPP, TRMT61A, TRPM2, TSNARE1, TUBGCP6, VGF, VPS28, VWA5A, VWA7, VWCE, WFS1, YJEFN3, ZBTB12, ZBTB42, ZC3H3, ZDHHC11, ZDHHC8, ZFP41, ZFTRAF1, ZMIZ2, ZNF316, ZNF517, ZNF696

Column: Table_1.xlsx-Table_S6-Unnamed_6
Caption: data mainly included age, gender, tumor stage, and overall survival time, as shown in **Supplementary Tables S1 and S2**  Click here for additional data file
Genes (293): AADAC, ACOT4, ACTL8, ADH4, ADPRHL1, AFP, AK1, AKR1C4, AKR1E2, ALB, ALDH3B2, ALPP, AMBP, ANKRD30BL, APOA2, APOA4, APOB, APOH, ARHGDIG, ASPHD1, ATOH8, ATP12A, BAAT, BAMBI, BARX1, BMP4, BMPER, BTN1A1, BTNL9, C12orf56, C17orf78, C19orf81, C1orf115, CALCB, CALML3, CALML5, CAPN8, CCND2, CDH16, CEACAM8, CECR2, CIB2, CIMAP1C, CKM, CLDN10, CLDN6, CMBL, COL11A2, COL17A1, COL28A1, COL2A1, CPA2, CREB3L3, CRIP3, CRYBA4, CT83, CTAG2, CYP1A1, CYP2C9, CYP4X1, DACT2, DCDC2, DDO, DDX3Y, DDX43, DIO3, DISP2, DKK4, DMRTA2, DNAJB1, DPP10, ECHDC3, EGF, EIF1AY, EMP2, EMX1, EN2, ERICH4, ERVMER34-1, EVX1, FAM131C, FAM90A1, FGA, FGB, FGF20, FGF3, FGG, FOXI1, FSIP1, FZD10, GABRA3, GABRB3, GAST, GATA4, GLDC, GPR83, GRHL3, GSTM1, H1-3, H1-4, H1-5, H2AC14, H2AC16, H2AC4, H2BC13, H2BC14, H2BC17, H2BC3, H2BC9, H3C1, H3C11, H3C2, H3C3, H3C7, H3C8, H4C1, H4C11, H4C13, H4C4, H4C5, HAVCR1, HBQ1, HORMAD1, HOXA5, HOXA6, HOXA7, HOXB6, HOXB7, HOXC11, HOXC12, HSD3B1, HTR1D, IGFBP1, IL20RB, IL36R, IL37, IRX2, IRX5, KBTBD12, KCNH6, KCNK9, KCNV1, KDM5D, KHDC1, KIAA0319, KLF15, KLK13, KLK5, KRT13, KRT31, KRT5, KRTAP3-1, LCN15, LIPC, LPAR3, LTK, LY6G6C, MAEL, MAGEA1, MAGEA11, MAGEA12, MAGEA4, MAGEA6, MAGEB2, MALRD1, MAP10, MESP2, MFSD6L, MLN, MOK, MRPS21, MSX2, MT4, MUCL1, MYBPC1, MYCN, NEUROD1, NEUROG2, NEUROG3, NFE2, NKAIN2, NKX2-1, NKX6-3, NMUR2, NPC1L1, NTS, OBP2B, OMP, OOEP, ORM1, OTC, OTUB2, PADI1, PADI3, PAGE1, PAX4, PAX8, PCCA, PCDHB9, PCDHGA10, PGC, PKP1, PLA2G2F, PLCH2, POMZP3, PON3, POU2F3, POU6F2, PRAME, PRR9, PSORS1C2, PTCHD4, PTPRN2, PWP2, RASGEF1A, REN, RGL3, RHCG, RLBP1, RNASE7, RNF135, RPRML, RPS4Y1, RSPO4, RTN4RL1, S100A7, SERPINA4, SERPINB3, SERPINB4, SERPIND1, SESN2, SFTPB, SIGLEC15, SIM2, SIX2, SKAP1, SLC14A1, SLC16A11, SLC34A2, SLC34A3, SLC5A8, SLC6A20, SLC7A9, SLPI, SOX1, SOX14, SOX2, SOX30, SP8, SPTBN5, SULT1E1, SYNPR, TBX20, TBX4, TBXAS1, TCP11, TDRD1, TDRD5, TESC, TF, TIMP4, TINCR, TKTL1, TMEM132C, TMEM145, TMEM38A, TMPRSS11E, TMPRSS5, TMSB4Y, TNNI3, TP53, TREH, TRIM29, TRIM58, TRIM71, TTR, UGT1A6, UPK1A, UPK3B, USP9Y, UTS2, UTY, VENTX, VGLL1, VTCN1, VWA5B1, VWA5B2, XAGE2, YBEY, ZFAND2A, ZFY, ZNF556, ZNF90

Column: Table_1.xlsx-Table_S6-Unnamed_7
Caption: data mainly included age, gender, tumor stage, and overall survival time, as shown in **Supplementary Tables S1 and S2**  Click here for additional data file
Genes (121): ACAA2, ACVRL1, ADH1C, ADTRP, AHCYL2, AKAP19, AKR1B10, ALDOB, ALPI, ANPEP, APOBEC1, APOBR, AQP8, ARL14, ASPG, AXDND1, B3GALT1, B3GNT7, BCL2L15, BEST4, BLNK, BTNL3, BTNL8, C11orf86, CA1, CA12, CA2, CA4, CA7, CASP7, CCRL2, CD177, CDHR5, CEACAM7, CHAD, CHGA, CLCA4, CLDN23, CLDN8, CNNM4, COXFA4L3, CWH43, CYP3A5, DENND2A, DHRS9, DNASE1L3, DRD5, EDN3, ERLN, GALM, GBA3, GCG, GDPD2, GDPD3, GPR15, GUCA2A, GUCA2B, HHLA2, HSD3B2, INSL5, ITM2C, LGALS2, LRRC66, LYPD8, MADCAM1, MALL, MEP1B, MOB3B, MOGAT2, MS4A12, MUC13, NAAA, NR1H4, NR3C2, NR5A2, NXPE1, NXPE4, OLFM4, PADI2, PAPSS2, PARM1, PGCKA1, PKIB, PLCE1, PLEKHS1, PRAC1, PTGER4, PYY, SCNN1B, SEMA6A, SEMA6D, SH3RF2, SI, SLC17A4, SLC26A2, SLC26A3, SLC28A2, SLC4A4, SLC51A, SLC51B, SLC9A2, SMIM5, SMPDL3A, SPINK5, SULT1A1, SULT1A2, SYTL5, TLCD2, TM4SF20, TMC5, TMEM253, TMEM37, TMEM72, TRIM40, TRPM6, TTLL6, TUBAL3, UGT2B15, UGT2B17, USP2, ZG16
